Gene lists read by software from the paper's tables and supplementary files (Rummagene). Names were converted to human gene symbols, whatever the organism studied; row order is not kept.

Genes (9): BBC3, BAX, CASP9, GAPDH, FOS, TP53, BCL2, PARP1, CASP3
Column: jfb-16-00220.nxml-Table_1-Gene_Symbol

Paper: PMC12194721
